Source: Rummagene, which extracts columns of genes from supplementary tables. Genes are given as human symbols even where the study used another organism, and not in the table's order.

Genes (21): MAP3K14 CXCR4 E2F2 IL6 S1PR1 IL17RC IL33 PRMT9 FOS ZNF185 SLC1A3 TTN IL18R1 SOX13 PLAU TSPAN10 MYC ZNF572 TRPC4 JCHAIN WNT4
Column: v1.xml-Table_1-Gene

Paper: PMC13777576
